Gene lists read by software from the paper's tables and supplementary files (Rummagene). Names were converted to human gene symbols, whatever the organism studied; row order is not kept.

Genes (13): MT-ATP6, MT-ATP8, MT-CO1, MT-CO2, MT-CO3, MT-CYB, MT-ND1, MT-ND2, MT-ND3, MT-ND4, MT-ND4L, MT-ND5, MT-ND6
Column: mmc2.xlsx-Bulk_RNA-seq-Unnamed_6
Caption: the expression of 8/13 and 11/13 mtDNA-encoded protein-coding transcripts, respectively (Figure 2 and S2, **Table S1**)  Table S1. Differential expression of mtDNA genes in Bulk RNA-seq Datasets I-III, V, related to Figures 2, 4, S1, and S2

Genes (636): AAAS, ABCD1, ABCD2, ACAD9, ACO1, ACO2, ACOX1, ACTN3, ADAM9, ADAR, ADGRB1, ADPGK, AFG3L2, AGAP3, AK3, AKAP1, AKR1C3, AKT1, ALDOA, ALDOC, ALKBH7, ALOX5, ANKZF1, ANXA1, APEX1, APEX2, APOA4, APOBEC3G, APOE, APP, AQP1, ARG1, ARG2, ARNT, ASMTL, ASS1, ATP5F1C, ATP5F1E, ATP5MC2, ATP5MG, ATP5PF, ATP7A, ATPAF1, ATPAF2, AUH, AXL, BAK1, BCL2, BCS1L, BMP7, BNIP3, BPGM, BST2, BTK, CAMKK2, CAPN2, CASP3, CAT, CAV1, CBX8, CCNA2, CCR7, CCS, CD34, CD36, CD47, CDK2, CEBPB, CFLAR, CHUK, CLCN3, CLEC7A, CLU, CNOT6, COA1, COA3, COA5, COA6, COA7, COA8, COL1A1, COMTD1, COQ3, COQ5, COX11, COX14, COX15, COX17, COX18, COX19, COX20, COX4I1, COX5A, COX5B, COX6A1, COX6B2, COX6C, COX7A2, COX7B, COX7C, COX8A, COXFA4, CRK, CRYAB, CS, CSDE1, CTNS, CTU1, CYB5B, CYB5R3, CYBA, CYC1, CYP1A1, CYP1A2, CYP1B1, CYP2E1, DAP3, DAZAP1, DDAH1, DDAH2, DDIT4, DDX28, DHFR, DHTKD1, DHX29, DHX30, DLAT, DLD, DLST, DNM2, DPEP1, DRD2, DRD3, DRG2, DUOX1, DUOXA1, DUSP1, DYNLL1, ECSIT, ECT2, EEF2, EEFSEC, EGFR, EGLN1, EGR1, EIF6, ELAC2, ENDOG, ENO1, ENO2, ENO3, ENO4, ENTPD5, EP300, ERAL1, ERCC6, ERCC6L2, ESRRB, ETS1, EXOG, EZH2, FABP1, FASN, FASTK, FASTKD2, FBLN5, FBP1, FER, FH, FKBP1B, FOS, FOSL1, FOXK1, FOXO1, FOXRED1, FXN, FYN, GALK1, GAPDH, GAPDHS, GBF1, GBP2, GCH1, GCHFR, GCK, GCKR, GFM1, GFM2, GIT1, GLA, GLRX2, GLUD1, GPD1, GPI, GPR37, GPR37L1, GRIN1, GRSF1, GSTP1, GUCY1B1, HBA1, HBB, HDAC2, HDAC4, HDAC6, HDDC2, HEBP2, HEMK1, HFE, HGF, HIF1A, HK1, HK2, HK3, HKDC1, HLA-A, HLA-B, HLA-C, HLA-E, HLA-F, HNRNPD, HP, HSP90AA1, HSP90AB1, HTR2A, HYAL1, HYAL2, ICAM1, IDH1, IDH2, IDH3A, IDH3B, IDH3G, IFI27, IFI35, IFI6, IFIH1, IFIT1, IFIT1B, IFIT2, IFIT3, IFITM1, IFITM2, IFITM3, IFNA10, IFNA14, IFNA17, IFNAR1, IFNAR2, IFNG, IGF1, IL10, IL18RAP, IL1B, IMPACT, INAVA, INSR, IP6K2, IRAK1, IREB2, IRF1, IRF2, IRF3, IRF4, IRF5, IRF6, IRF7, IRF8, IRF9, ISG15, ISG20, ITGB2, JAK1, JAK2, JMJD8, JUN, JUND, KCNA5, KDM6B, KHSRP, KLF2, LACTB, LDHA, LDHAL6A, LDHB, LRPPRC, LRRK2, LSM3, LSM4, MAOB, MAP3K5, MAPK1, MAPK13, MAPK3, MAPK8, MAPK9, MAPT, MCTS1, ME2, ME3, MET, MLXIPL, MMP2, MMP8, MMP9, MPO, MPV17, MPV17L, MRM1, MRPL1, MRPL11, MRPL12, MRPL13, MRPL16, MRPL19, MRPL2, MRPL20, MRPL22, MRPL23, MRPL28, MRPL3, MRPL30, MRPL32, MRPL33, MRPL38, MRPL40, MRPL41, MRPL42, MRPL43, MRPL44, MRPL45, MRPL47, MRPL48, MRPL49, MRPL50, MRPL51, MRPL53, MRPL54, MRPS10, MRPS15, MRPS16, MRPS17, MRPS21, MRPS22, MRPS23, MRPS25, MRPS26, MRPS27, MRPS30, MRPS31, MRPS33, MRPS35, MRPS6, MRPS9, MT-CO2, MT3, MTARC1, MTG1, MTIF3, MTO1, MTPAP, MTR, MTRES1, MX1, MX2, MYB, MYD88, NCF1, NCOR1, NDC1, NDUFA1, NDUFA10, NDUFA13, NDUFA2, NDUFA3, NDUFA5, NDUFA6, NDUFA7, NDUFAB1, NDUFAF1, NDUFAF3, NDUFAF4, NDUFAF6, NDUFAF7, NDUFB10, NDUFB3, NDUFB4, NDUFB5, NDUFB7, NDUFB9, NDUFS1, NDUFS2, NDUFS4, NDUFS6, NDUFS8, NDUFV1, NDUFV3, NET1, NFATC1, NFE2L2, NFXL1, NHP2, NME8, NNT, NOS1, NOS1AP, NOS2, NOS3, NOX4, NQO1, NR4A3, NUBPL, NUDT15, NUP107, NUP133, NUP153, NUP155, NUP160, NUP188, NUP210, NUP214, NUP35, NUP37, NUP42, NUP43, NUP54, NUP58, NUP62, NUP88, NUP93, NUPR1, OAS1, OAS2, OAS3, OASL, OGDH, OGDHL, OGT, OSER1, P2RX4, P2RX7, PAGE4, PARK7, PCGF2, PCNA, PDCD10, PDE8A, PDGFD, PDGFRA, PDGFRB, PDHA1, PDK2, PELO, PFKFB2, PFKFB3, PFKFB4, PFKL, PFKP, PGAM1, PGK1, PGK2, PGM1, PGM2L1, PHB2, PIKFYVE, PJVK, PKD2, PKLR, PKM, PLEKHA1, PLK3, PNPT1, POLG, POLG2, POLRMT, POM121, PPARA, PPIF, PPP1R15B, PPP2CB, PPP5C, PRDX1, PRDX2, PRDX3, PRKAA1, PRKAA2, PRKAG1, PRKAG2, PRKAG3, PRKCD, PRXL2C, PSEN1, PSMA6, PSMB8, PTCD1, PTCD2, PTCD3, PTGIS, PTGS2, PTK2B, PTPRK, PTPRN, PTX3, PUS1, PXN, PYCR1, RAB27A, RAC1, RACK1, RANBP2, RELA, REXO2, RGN, RIGI, RIPK1, RIPK3, RNASEH1, RNASEL, RNF112, ROCK2, ROMO1, RORA, RPS3, RPUSD4, RSAD2, S100A7, SCGB1A1, SCO1, SCO2, SDC1, SDHAF1, SDHAF2, SDHAF3, SDHAF4, SDHB, SDHC, SDHD, SEC13, SECISBP2, SEH1L, SESN1, SESN2, SESN3, SETD2, SETX, SHFL, SIGMAR1, SIRPA, SIRT1, SLC18A2, SLC30A10, SLC4A1, SLC4A4, SLC5A3, SLC8A1, SLIRP, SMAD3, SMPD1, SMPD3, SNCA, SND1, SOD1, SOD2, SP100, SPHK1, SPHK2, SPR, SPRYD4, SRC, STAR, STAT1, STAT2, STK25, STK26, SUCLA2, SUCLG1, SUCLG2, SUPV3L1, SURF1, TBK1, TDRKH, TFAM, TFB1M, TICAM1, TIGAR, TIMM10, TIMM50, TIMM8A, TIMM8B, TIMM9, TIMMDC1, TLR4, TLR6, TMEM126B, TNF, TNFAIP3, TPI1, TPM1, TRA2B, TRAF2, TRAF3, TRAF6, TRAP1, TRIM56, TRMT2B, TRMT61B, TRMU, TRNT1, TRPA1, TRPC6, TRPM2, TSHZ3, TSPO, TUFM, TWNK, TXN, TXNIP, TXNRD2, TYK2, UBE3A, UCP2, UCP3, UQCC1, UQCR10, UQCR11, UQCRB, UQCRC1, UQCRFS1, UQCRQ, WDR35, XAF1, ZBTB7A, ZC3H12A, ZNF205, ZNF277, ZNF580
Column: mmc4.xlsx-Bulk_RNA-seq-Unnamed_6
Caption: V and in severe, moderate/early and late convalescent individuals from Dataset III (Figure 3A; **Table S3**)  Table S3. Differential expression of nuclear-mitochondrial related genes in Bulk RNA-seq - Healthy vs COVID-19 patients, related to Figure 3, Figure S2, Data S10Yellow background - genes with log fold change higher than 0.2 or less than −0.2, Bold: genes with log fold change higher than 0.5 or less than −0.5

Genes (652): AAAS, ABCD1, ABL1, ACAD9, ACO1, ACO2, ACOX1, ADA, ADAM9, ADAR, ADPGK, AFG3L2, AGAP3, AK2, AK3, AKAP1, AKR1C3, AKT1, ALDOA, ALKBH7, ALOX5, ANKZF1, ANXA1, APEX1, APEX2, APOBEC3G, APOD, APOE, APP, APTX, ARG2, ARNT, ASMTL, ASS1, ATP2B4, ATP5F1A, ATP5F1B, ATP5F1C, ATP5F1D, ATP5F1E, ATP5IF1, ATP5MC1, ATP5MC2, ATP5MC3, ATP5ME, ATP5MF, ATP5MG, ATP5PB, ATP5PD, ATP5PF, ATP5PO, ATP7A, ATPAF1, ATPAF2, AUH, AXL, BAD, BAK1, BCL2, BCS1L, BECN1, BNIP3, BPGM, BST2, BTK, CAMKK2, CAPN2, CASP3, CAT, CBFA2T3, CCNA2, CCR7, CCS, CD36, CD47, CDK2, CEBPB, CFLAR, CHUK, CLCN3, CLEC7A, CLU, CNOT6, COA1, COA3, COA4, COA5, COA6, COMTD1, COQ3, COQ5, COX10, COX11, COX14, COX15, COX17, COX18, COX19, COX20, COX4I1, COX5A, COX5B, COX6A1, COX6B1, COX6C, COX7A1, COX7A2, COX7B, COX7C, COX8A, COXFA4, CRK, CS, CSDE1, CTU1, CX3CR1, CYB5B, CYB5R3, CYBA, CYC1, CYP1B1, DAP3, DAZAP1, DDAH1, DDAH2, DDIT4, DHFR, DHTKD1, DHX29, DHX30, DLAT, DLD, DLST, DNM2, DRG2, DUOX1, DUOX2, DUOXA1, DUOXA2, DUSP1, DYNLL1, ECSIT, ECT2, EEF2, EEFSEC, EGFR, EGLN1, EGR1, EIF6, ELAC2, ENDOG, ENO1, ENO2, ENO4, ENTPD5, EP300, ERAL1, ERCC6L2, ERN1, ETS1, EXOG, EZH2, FAHD1, FASN, FASTK, FASTKD2, FBLN5, FBP1, FER, FH, FKBP1B, FOS, FOSL1, FOXK2, FOXO1, FXN, FYN, GALK1, GAPDH, GATD3, GBF1, GBP2, GCH1, GCHFR, GFM1, GFM2, GIT1, GLA, GLRX2, GLUD1, GPD1, GPI, GPX1, GRSF1, GSTP1, GUF1, HBA1, HBB, HDAC2, HDDC2, HEBP2, HIF1A, HK1, HK2, HK3, HLA-A, HLA-B, HLA-C, HLA-E, HLA-F, HLA-G, HMOX1, HNRNPD, HNRNPK, HP, HSF1, HSP90AA1, HSP90AB1, HYAL2, ICAM1, IDH1, IDH2, IDH3A, IDH3B, IDH3G, IFI27, IFI35, IFI6, IFIH1, IFIT1, IFIT2, IFIT3, IFITM1, IFITM2, IFITM3, IFNAR1, IFNAR2, IFNG, IGF1, IKBKE, IL18RAP, IL1B, IMPACT, INAVA, INSR, IP6K2, IRAK1, IREB2, IRF1, IRF2, IRF3, IRF4, IRF5, IRF6, IRF7, IRF8, IRF9, ISG15, ISG20, ITGB2, JAK1, JAK2, JMJD8, JUN, JUND, KDM6B, KGD4, KHSRP, KLF2, KLF4, KYAT3, LACTB, LDHA, LDHB, LRPPRC, LRRK2, LSM3, LSM4, MAP1LC3A, MAP3K5, MAPK1, MAPK13, MAPK3, MAPK9, MAVS, MB, MCTS1, MDH1, MDH1B, MDH2, ME2, ME3, MEF2D, MET, MPV17, MPV17L, MRM2, MRPL1, MRPL10, MRPL11, MRPL12, MRPL13, MRPL14, MRPL15, MRPL16, MRPL17, MRPL18, MRPL19, MRPL2, MRPL20, MRPL21, MRPL22, MRPL23, MRPL24, MRPL27, MRPL28, MRPL3, MRPL32, MRPL33, MRPL34, MRPL35, MRPL36, MRPL37, MRPL38, MRPL39, MRPL4, MRPL40, MRPL41, MRPL42, MRPL43, MRPL44, MRPL45, MRPL46, MRPL47, MRPL48, MRPL49, MRPL50, MRPL51, MRPL52, MRPL53, MRPL54, MRPL55, MRPL57, MRPL9, MRPS10, MRPS11, MRPS12, MRPS14, MRPS15, MRPS16, MRPS2, MRPS21, MRPS22, MRPS23, MRPS24, MRPS25, MRPS26, MRPS27, MRPS28, MRPS30, MRPS31, MRPS33, MRPS34, MRPS35, MRPS5, MRPS6, MRPS7, MRPS9, MT-CO2, MT3, MTERF3, MTG1, MTIF2, MTIF3, MTO1, MTOR, MTPAP, MTR, MTRES1, MX1, MX2, MYD88, NCF1, NCOR1, NDC1, NDUFA1, NDUFA10, NDUFA11, NDUFA12, NDUFA13, NDUFA2, NDUFA3, NDUFA5, NDUFA6, NDUFA7, NDUFA8, NDUFA9, NDUFAB1, NDUFAF1, NDUFAF2, NDUFAF3, NDUFAF4, NDUFAF5, NDUFAF6, NDUFB1, NDUFB10, NDUFB11, NDUFB2, NDUFB3, NDUFB4, NDUFB5, NDUFB6, NDUFB7, NDUFB8, NDUFB9, NDUFC1, NDUFC2, NDUFS1, NDUFS2, NDUFS3, NDUFS4, NDUFS5, NDUFS6, NDUFS7, NDUFS8, NDUFV1, NDUFV2, NDUFV3, NET1, NFATC1, NFE2L2, NFXL1, NHP2, NNT, NOS1AP, NOS2, NQO1, NR4A3, NUBPL, NUDT15, NUP107, NUP133, NUP153, NUP155, NUP160, NUP205, NUP210, NUP214, NUP37, NUP43, NUP50, NUP54, NUP58, NUP62, NUP85, NUP88, NUP93, NUP98, NUPR1, OAS1, OAS2, OAS3, OASL, OGDH, OGT, OSER1, P2RX4, P2RX7, PARK7, PAWR, PCGF2, PCNA, PDCD10, PDE8A, PDHA1, PDHB, PDK2, PELO, PFKFB2, PFKFB3, PFKL, PFKM, PFKP, PGAM1, PGK1, PGM1, PGM2L1, PHB1, PHB2, PIKFYVE, PINK1, PKM, PLEKHA1, PLK3, PNPT1, POLG, POLG2, POLRMT, POM121, POM121C, PPARA, PPARGC1B, PPIF, PPP1R15B, PPP2CB, PPP5C, PRDX1, PRDX2, PRDX3, PRDX5, PRKAA1, PRKAA2, PRKAG1, PRKAG2, PRKCD, PSEN1, PSMA6, PSMB8, PTCD3, PTGS2, PTK2B, PTPRK, PXN, RAB27A, RAC1, RACK1, RAE1, RANBP2, RELA, REXO2, RHOB, RIGI, RIPK1, RNASEH1, RNASEL, ROCK2, ROMO1, RORA, RPS3, RPUSD4, RSAD2, S100A7, SAMHD1, SCGB1A1, SCO1, SCO2, SDC1, SDHA, SDHAF1, SDHAF2, SDHAF3, SDHB, SDHC, SDHD, SEC13, SECISBP2, SEH1L, SESN1, SESN3, SETD2, SETX, SHMT2, SIGMAR1, SIRPA, SLC25A33, SLC2A6, SLC4A1, SLC4A4, SLC5A3, SLC8A1, SLIRP, SMAD3, SMPD1, SMPD3, SNCA, SND1, SOD1, SOD2, SP100, SPHK1, SPHK2, SPR, SPRYD4, SRC, SSBP1, STAT1, STAT2, STK24, STK25, STK26, SUCLA2, SUCLG1, SUCLG2, SUPV3L1, SURF1, TACO1, TBK1, TFAM, TFB1M, TFB2M, TICAM1, TIGAR, TIMM10, TIMM13, TIMM50, TIMM8A, TIMM8B, TIMM9, TIMMDC1, TLR4, TMEM126B, TNF, TNFAIP3, TPI1, TPM1, TPR, TRA2B, TRAF2, TRAF3, TRAP1, TREX1, TRIM56, TRMT2B, TRMT61B, TRMU, TRNT1, TSPO, TUFM, TXN, TXNIP, TXNRD2, TYK2, UBE3A, UCP2, UQCC1, UQCC2, UQCC3, UQCR10, UQCR11, UQCRB, UQCRC1, UQCRC2, UQCRFS1, UQCRH, UQCRQ, XAF1, ZBTB20, ZBTB7A, ZC3H12A, ZNF205, ZNF277, ZNF580
Column: mmc4.xlsx-scRNA-seq_Datasets_VI-XII-Unnamed_6

Genes (368): ACO2, ADA, ADAR, ADPGK, AFG3L2, AK2, ALDOA, ALKBH7, ALOX5, ANXA1, APEX1, APOBEC3G, APP, ATP5F1A, ATP5F1B, ATP5F1C, ATP5F1D, ATP5F1E, ATP5IF1, ATP5MC1, ATP5MC2, ATP5MC3, ATP5ME, ATP5MF, ATP5MG, ATP5PB, ATP5PD, ATP5PF, ATP5PO, BCL2, BECN1, BST2, BTK, CAMKK2, CAPN2, CAT, CBFA2T3, CCR7, CCS, CD36, CD47, CEBPB, CFLAR, CLEC7A, CLU, COA1, COA3, COA4, COA5, COA6, COX14, COX17, COX19, COX20, COX4I1, COX5A, COX5B, COX6A1, COX6B1, COX6C, COX7A2, COX7B, COX7C, COX8A, COXFA4, CS, CSDE1, CX3CR1, CYB5R3, CYBA, CYC1, CYP1B1, DAP3, DAZAP1, DDAH2, DDIT4, DHX29, DHX30, DLD, DNM2, DRG2, DUSP1, DYNLL1, EEF2, EGLN1, EGR1, EIF6, ENO1, EP300, ETS1, FASTK, FBP1, FOS, FYN, GALK1, GAPDH, GBP2, GCH1, GCHFR, GLA, GLUD1, GPI, GPX1, GRSF1, GSTP1, HDAC2, HEBP2, HIF1A, HK1, HK3, HLA-A, HLA-B, HLA-C, HLA-E, HLA-F, HMOX1, HNRNPD, HNRNPK, HSF1, HSP90AA1, HSP90AB1, ICAM1, IDH2, IDH3A, IDH3B, IDH3G, IFI27, IFI35, IFI6, IFIT2, IFIT3, IFITM1, IFITM2, IFITM3, IFNAR1, IFNAR2, IL1B, IREB2, IRF1, IRF2, IRF3, IRF5, IRF7, IRF8, ISG15, ISG20, ITGB2, JAK1, JAK2, JUN, JUND, KDM6B, KGD4, KLF2, KLF4, LACTB, LDHA, LDHB, LRPPRC, LRRK2, LSM3, LSM4, MAPK1, MAPK7, MCTS1, MDH1, MDH2, ME2, MPV17, MRPL11, MRPL13, MRPL14, MRPL15, MRPL16, MRPL17, MRPL18, MRPL20, MRPL21, MRPL22, MRPL23, MRPL24, MRPL27, MRPL28, MRPL3, MRPL32, MRPL33, MRPL34, MRPL36, MRPL37, MRPL4, MRPL40, MRPL41, MRPL43, MRPL47, MRPL48, MRPL51, MRPL52, MRPL54, MRPL55, MRPL9, MRPS10, MRPS11, MRPS12, MRPS14, MRPS15, MRPS16, MRPS21, MRPS22, MRPS23, MRPS25, MRPS26, MRPS28, MRPS33, MRPS34, MRPS35, MRPS5, MRPS6, MRPS7, MT-CO2, MTIF3, MX1, MX2, MYD88, NCF1, NCOR1, NDUFA1, NDUFA10, NDUFA11, NDUFA12, NDUFA13, NDUFA2, NDUFA3, NDUFA5, NDUFA6, NDUFA8, NDUFAB1, NDUFAF3, NDUFB1, NDUFB10, NDUFB11, NDUFB2, NDUFB3, NDUFB4, NDUFB5, NDUFB6, NDUFB7, NDUFB9, NDUFC1, NDUFC2, NDUFS1, NDUFS2, NDUFS3, NDUFS4, NDUFS5, NDUFS6, NDUFS7, NDUFS8, NDUFV1, NDUFV2, NDUFV3, NFATC1, NFE2L2, NHP2, NUP214, NUP50, NUP58, NUP62, OAS1, OAS2, OAS3, OASL, OGDH, OGT, OSER1, P2RX4, P2RX7, PARK7, PDCD10, PDHA1, PDHB, PFKFB3, PFKFB4, PFKL, PGAM1, PGK1, PIKFYVE, PKM, PLK3, PPIF, PPP1R15B, PRDX1, PRDX2, PRDX3, PRDX5, PRKAG1, PRKAG2, PRKCD, PSEN1, PSMA6, PSMB8, PTK2B, PXN, RAB27A, RAC1, RAE1, RANBP2, RELA, RHOB, ROMO1, RPS3, SAMHD1, SCO2, SDHA, SDHB, SDHC, SDHD, SEC13, SECISBP2, SETD2, SETX, SHMT2, SIRPA, SLC2A6, SLC8A1, SLIRP, SND1, SOD1, SOD2, SP100, SSBP1, STAT1, STAT2, STK24, SUCLG1, SURF1, TFAM, TICAM1, TIGAR, TIMM10, TIMM13, TIMM8B, TIMMDC1, TLR4, TNF, TNFAIP3, TPI1, TPR, TRA2B, TSPO, TUFM, TXN, TXNIP, TXNRD2, TYK2, UBE3A, UCP2, UQCC2, UQCR10, UQCR11, UQCRB, UQCRC1, UQCRC2, UQCRFS1, UQCRH, UQCRQ, XAF1, ZBTB7A, ZNF580
Column: mmc4.xlsx-scRNA-seq_Dataset_III-Unnamed_6

Genes (328): ACAD9, ACO2, AFG3L2, AK2, AK3, AK4, AKAP1, ALKBH7, APEX2, APOBEC3G, AS3MT, ASMTL, ATP5F1A, ATP5F1B, ATP5F1C, ATP5F1D, ATP5F1E, ATP5IF1, ATP5MC1, ATP5MC2, ATP5MC3, ATP5ME, ATP5MF, ATP5MG, ATP5MGL, ATP5PB, ATP5PD, ATP5PF, ATP5PO, ATPAF1, ATPAF2, AUH, BCS1L, CAVIN1, CEBPB, COA1, COA3, COA4, COA5, COA6, COA7, COMTD1, COQ3, COQ5, COX10, COX11, COX14, COX15, COX17, COX18, COX19, COX20, COX4I1, COX4I2, COX5A, COX5B, COX6A1, COX6A2, COX6B1, COX6B2, COX6C, COX7A1, COX7A2, COX7B, COX7B2, COX7C, COX8A, COX8C, COXFA4, CTU1, CYC1, DAP3, DAZAP1, DDX28, DHX29, DHX30, DLD, DNLZ, DRG2, DUS2, ECSIT, EEFSEC, ELAC2, ENDOG, ERAL1, EXOG, FASN, FASTK, FASTKD2, FASTKD4, FOXRED1, GATD3, GFM1, GFM2, GLUD1, GRSF1, GUF1, HDDC2, HEMK1, HNRNPK, HSD17B10, IFIH1, IKBKE, JUN, JUND, KAT8, KGD4, KYAT3, LACTB, LRPPRC, LSM3, LSM4, MAVS, MCTS1, MEF2D, METTL17, MRM1, MRM2, MRM3, MRPL1, MRPL10, MRPL11, MRPL12, MRPL13, MRPL14, MRPL15, MRPL16, MRPL17, MRPL18, MRPL19, MRPL2, MRPL20, MRPL21, MRPL22, MRPL23, MRPL24, MRPL27, MRPL28, MRPL3, MRPL30, MRPL32, MRPL33, MRPL34, MRPL35, MRPL36, MRPL37, MRPL38, MRPL39, MRPL4, MRPL40, MRPL41, MRPL42, MRPL43, MRPL44, MRPL45, MRPL46, MRPL47, MRPL48, MRPL49, MRPL50, MRPL51, MRPL52, MRPL53, MRPL54, MRPL55, MRPL57, MRPL9, MRPS10, MRPS11, MRPS12, MRPS14, MRPS15, MRPS16, MRPS17, MRPS18A, MRPS18B, MRPS18C, MRPS2, MRPS21, MRPS22, MRPS23, MRPS24, MRPS25, MRPS26, MRPS27, MRPS28, MRPS30, MRPS31, MRPS33, MRPS34, MRPS35, MRPS5, MRPS6, MRPS7, MRPS9, MTERF1, MTERF2, MTERF3, MTG1, MTIF2, MTIF3, MTO1, MTPAP, MTRES1, NDUFA1, NDUFA10, NDUFA11, NDUFA12, NDUFA13, NDUFA2, NDUFA3, NDUFA5, NDUFA6, NDUFA7, NDUFA8, NDUFA9, NDUFAB1, NDUFAF1, NDUFAF2, NDUFAF3, NDUFAF4, NDUFAF5, NDUFAF6, NDUFAF7, NDUFB1, NDUFB10, NDUFB11, NDUFB2, NDUFB3, NDUFB4, NDUFB5, NDUFB6, NDUFB7, NDUFB8, NDUFB9, NDUFC1, NDUFC2, NDUFS1, NDUFS2, NDUFS3, NDUFS4, NDUFS5, NDUFS6, NDUFS7, NDUFS8, NDUFV1, NDUFV2, NDUFV3, NELFE, NFATC1, NFKB1, NFKB2, NFXL1, NHP2, NOA1, NUBPL, PARK7, PHB1, PHB2, PNPT1, POLG, POLG2, POLRMT, PRORP, PSMA6, PTCD1, PTCD2, PTCD3, PUS1, REXO2, RIGI, RNASEH1, RNASEL, RPUSD4, SCO1, SCO2, SDHA, SDHAF1, SDHAF2, SDHAF3, SDHAF4, SDHB, SDHC, SDHD, SECISBP2, SLIRP, SND1, SPRYD4, SSBP1, SUPV3L1, SURF1, TACO1, TBK1, TDRKH, TFAM, TFB1M, TFB2M, THRA, TIMM10, TIMM10B, TIMM13, TIMM50, TIMM8A, TIMM8B, TIMM9, TIMMDC1, TMEM126B, TRAF3, TRAF6, TRMT10C, TRMT2B, TRMT61B, TRMU, TRNT1, TSHZ3, TUFM, TWNK, UQCC1, UQCC2, UQCC3, UQCR10, UQCR11, UQCRB, UQCRC1, UQCRC2, UQCRFS1, UQCRH, UQCRQ
Column: mmc3.xlsx-genes-Gene_symbol
Caption: mitochondrial antiviral signaling, including genes involved in RLR-MAVS pathway (hereby annotated as MAVS pathway; **Table S2**)  Table S2. Genes lists of mitochondrial regulatory factors, OXPHOS, ribosome and MAVS pathway, related to Figures 3 and S2

Paper: PMC8599136
